Paper: PMC9181267 (part 4 of 4)
Source: Rummagene, which extracts columns of genes from supplementary tables. Genes are given as human symbols even where the study used another organism, and not in the table's order.

Column: mmc5.xls-FILTERED_OLD-INFvsYOUNG-INF_LUN-hsapiens_homolog_associated_gene_name
Genes (732): PKP2, IQGAP2, S100A9, AOPEP, PROK2, PXK, SLC7A8, KCNK3, DR1, EFNA1, NUMA1, LSM14A, RAB8B, COL8A2, ANXA1, MYH14, TMEM86B, SEC24D, PTPRU, LTF, S100A6, VWA7, KNG1, CLOCK, HYAL2, EPSTI1, CES1, LIX1L, FGFR3, AGER, DAB2, TMEM208, SIDT2, SCNN1B, STAT1, NID1, VWF, RPN2, ADAM15, RFTN2, APOOL, DHCR24, MX1, P4HTM, CRISPLD2, LIMK2, REEP5, GALNT18, NUCB1, TXN, SFTPD, SEMA3B, ADGRE5, MT-ND6, RAB1A, SNRNP70, EXOC5, TBL2, CERS2, WFS1, FMO1, FADS3, LTB, PDCD6, NEDD4, GAA, ANXA5, LAMB2, H3-3A, SNX5, SERBP1, DDR1, TCN2, SZT2, JAK1, SMG5, CALM1, LSR, RSRP1, PELI1, SMPD1, PSMD1, SEMA3F, ZNF219, ADAMTSL2, PTGIS, PEAR1, PDGFA, LGI3, TMEM125, DERL1, ZNF385D, PKHD1L1, NREP, TMEM94, MFSD12, CD84, GNAI3, PALLD, CCN1, SLC6A9, RPS27L, PAIP1, CCNG1, NDE1, RUFY4, NCOA4, MRPL42, MT-ND4, MARCKSL1, ANGPTL4, F13A1, AGPAT2, SEC14L3, ABTB1, CCND1, CCR5, SERP1, ZDHHC9, HNRNPA1, PTGS1, LBR, SPPL3, KCND1, PHF1, CAPN3, MMP15, SYNPO, PLEC, FAIM, THY1, ALDH1A3, OAS1, LAMB3, AP3S1, SLC25A5, ANO1, RASSF7, CXCR2, AP5B1, SLC4A11, UBE2L5, TMEM98, VARS1, IRF3, NBL1, MOGS, ALDH16A1, GPM6A, LENG8, MBD6, PFN1, NAPSA, RNF138, KRT19, ACTR2, GAS6, SLC38A10, SERINC2, NLGN2, MCAM, MBD2, MUL1, GYG1, PNO1, MT-CO1, AMOTL2, CLDN7, RPN1, RAD23B, PLBD1, MTMR2, PPP1R37, NAGLU, KRTCAP3, ANXA6, OCIAD2, AGAP3, CHMP5, RARRES2, NBEAL2, TMEM132A, GBP5, CLTC, SPINT1, TOM1, ATP13A1, AP2M1, SNX24, CALM2, IP6K1, RACK1, GALM, UBA7, PRKCSH, EIF4EBP2, CNRIP1, MT-ND2, CLDN5, NFE2L2, MORF4L1, THSD1, IL18, VSIG2, NAB1, DUSP23, RNF128, ATP6V0A1, TMX2, CLDN18, SCD, BSG, CLN6, TECR, SLC34A2, JAG1, KMT2B, HYOU1, NGLY1, CFD, ITGAL, ZCCHC17, VDAC2, TMEM263, BCAM, H2AJ, SLC39A4, RPL4, CCDC148, POMP, DGAT1, SEC14L4, LRRN4, RALA, NEO1, GANAB, CRELD1, SLC22A17, TMBIM1, MCUB, ABI1, PON3, ABCA2, ATRX, EGLN2, PSCA, LRP10, CCDC190, HTRA1, NCLN, ABCA7, ABCA5, CEBPD, CRABP1, GBP2, TRIP6, PROCR, FCRLA, SEMA7A, PNPLA6, ALDH1A2, RFTN1, LRG1, EDEM2, HMGCS2, DDX46, SEC22C, FOXO3, SP100, GABARAP, MAFB, RASGEF1A, IQSEC1, FYB1, PLBD2, TSSC4, FAM193B, APMAP, BPIFA1, SLC39A8, PCDH1, SLC12A7, FBLN2, EIF1AX, IRX3, MAST3, MEMO1, NFE2, SLC39A13, IGSF8, RING1, TUBA1A, CD82, PSMD10, LAMA5, TOP1, ACTR3, IL17RA, DEDD2, LMO2, SHISA4, EGFL7, CETP, SCARF2, RHBDF1, RIN3, MAP3K10, TPD52L2, SQLE, RAB5C, LRRC23, CDIPT, SERPINB9, CCDC167, DIAPH3, COL1A1, CLEC1B, PRKCZ, CYP2E1, KLHL17, GPC1, TSPAN8, RSPO1, LYSMD4, MLYCD, HNRNPA2B1, SPTLC1, PSAP, SFR1, CORO1A, PHOSPHO1, PODN, FOXJ1, TINAGL1, LLGL2, ACKR3, HERC6, KLC3, AKAP7, WASHC3, ABHD16A, VRK3, IRX1, MAP3K6, SKA2, CAPZB, CLDN3, ITPRIP, SLC12A4, CTSF, PLTP, CETN3, VEGFA, SREBF1, C1orf116, TMC4, ABCB8, IFIT2, MT-CYB, TMEM109, LAP3, LRCH4, SNX2, OLFML2A, PIGS, GPT, CLBA1, CA2, MUC1, JUNB, HACL2, ESYT1, NDUFAF1, CLEC4E, TNXB, SLC27A4, DQX1, CFP, ADA, SCGB3A2, MEGF6, CSPG4, FOSL2, RIPK4, BZW1, SLC20A1, IFI44, FDXR, NKX2-1, WDR3, TRIQK, FURIN, DDOST, TES, CYBC1, VPS35, ARL2BP, ARHGAP45, TNRC6C, CST6, ARHGEF16, PIM3, SNAP29, TP53INP2, MARVELD1, CASP6, PIGT, FAM171A1, SRRM2, SPNS1, MSLN, DAPK3, PPP1R16A, KLF2, PTEN, MYO5A, TCIRG1, MT-ATP6, NRN1, MISP3, SARAF, KANK3, TIMP2, CLK4, DPT, ORAI2, VIM, LMF2, RARS1, CRACR2B, RARRES1, SCAMP4, PSMD14, SKAP2, RWDD4, EIF3E, HLTF, CXADR, CIBAR1, SNX3, SOCS3, WTIP, BRCC3, PGC, PLEKHB1, MT-ND4L, PFDN4, MT-ND3, LCP1, CKLF, ENAH, PITPNA, SYTL1, SCNN1G, ACE, TMEM214, RNF123, CAPZA1, PCDHGC5, SFTPB, PPP2R5C, CD151, RXRB, CREB1, ITGA2B, RETREG2, SDC4, CLIC3, JPT2, RPL28, OS9, THOC7, GPRC5A, DVL1, SORL1, TSG101, THBS3, SLC9A8, CLEC14A, PPT1, CD177, POLG, NAMPT, LIMD2, PRSS36, REG1B, CACYBP, FGG, GDF15, FHL1, SLC4A3, ITGA3, SEMA3A, PGBDF, ADGRG1, NPC2, THUMPD3, AMIGO2, TIMP3, SELPLG, RUSC2, PLA2G4A, NRBP2, TPT1, RASGRP3, CCN2, DNAJB6, SPG7, TACSTD2, NOTCH2, SAP25, SFTPC, SLC4A2, UPK1B, SCGB3A1, LDLR, HHIP, ZEB2, JUND, CSF1, SPTLC2, CDC42, LCP2, ARSA, ACVRL1, OSBPL8, POR, GRAP2, VAMP3, PLXNB2, CD163, ELANE, SRSF10, CBLIF, MT-CO3, PIGR, ATG2A, NECTIN2, FAM149A, RGL1, PRR15, LUM, CYP4B1, GBP3, RAP1B, YIPF3, KDF1, CCDC50, SLC39A7, PLXND1, PIEZO1, PITPNM2, TMEM259, GIMAP4, EPS8L2, DEGS1, SDC1, PADI4, MMP9, ATP2A1, SKIC2, RAB27B, SUN1, TIAM1, FZD5, SLC27A1, CLU, C16orf89, MBP, DTX4, GNG2, MBOAT7, AP1S2, ARPP19, CNN3, SLAMF8, ADCY7, MGST3, UCHL3, B4GALT1, EXOSC9, ABHD17A, S100A8, GIGYF1, PGLYRP1, TRIM46, TSC22D2, ATG3, ITGB7, SLC16A11, MT-ND5, MIDN, TRAPPC6B, SEMA3G, EFEMP1, ALAS2, SLC44A2, CREB3, IGF1, IFIT3, CAMP, AGT, NEK6, USP25, UPK3B, PHF11, HNRNPH3, NPTN, FGD3, DAG1, PHETA1, HACD3, PCBP2, TUFT1, DKK3, CLEC4A, NMI, SLC2A1, TPCN1, MT-ATP8, DGCR2, RASGRP2, MSR1, TEP1, ANKRD24, GABBR1, IL17RE, PRCP, PRRC2A, MT-CO2, AQP5, SH3BGRL, SCARB1, SPTSSA, SUCO, EPHB4, NIPSNAP3A, TASL, SEC61A1, P4HB, RBM33, FGD4, MFGE8, DCHS1, SLC26A9, NAA80, YWHAE, ENTPD3, PAQR7, SEMA4G, VPS26A, VASN, RHBDF2, DYNLT3, TCF4, IRF2, SLC75A1, PSEN2, SPINT2, MRC2, HDAC7, EEF1A1, GNG10, UBE2D2, RNF145, EPB41L2, ZCWPW1, TAP1, TMEM184A, PSMD12, MFAP3L, RSU1, ANP32E, DDX60, F11R, HMOX1, GSTM1, PIK3AP1, PCNP, GATM, FKBP5, ATP1B1, UHMK1, NPR1, ENDOD1, ANKRD37, TSPAN1, ICAM1, PEA15, ZNF703, TM4SF1, CHPF2, ITGB4, LIMS2, STAB1, LCN2, TMEM63B, AEBP1, MSN, GLB1, ANKS1A, ABCC5, KIAA2013, PLVAP, PCNX3, SULF2, HELZ2, AP2B1, HBEGF, PARP12, MT-ND1, LFNG, HSPG2, SYNCRIP, TNFRSF1B, OPTN, GGT7, DNMT3A, METTL9, MEGF8, ERBB2, FTH1, PARP9, MYRF, PTBP3, AIDA, ROBO4, DHRS3, NEURL2, GNAS, SLC22A23, SLC16A3

Column: mmc5.xls-FILTERED_OLD-INFvsYOUNG-INF_LUN-orthofinder_human_gene_names
Genes (690): FCRLA, MILR1, SIDT2, ALDH2, COL1A1, PTGIS, LTF, PLBD1, MUC1, TPD52L2, NEDD4, SLC44A2, CCN2, DIAPH3, AP3S1, SFTPC, WTIP, SEMA3B, CLK4, ORAI2, PGLYRP1, SNX24, TRAPPC6B, PKP2, ACTR2, DKK3, IFI44, GAS6, RASGEF1A, JAK1, TMEM86B, UPK1B, ESYT1, SLC16A11, ENTPD3, AEBP1, CRELD1, DCHS1, F11R, NMI, PFDN4, MFSD12, PSMD1, FHL1, AP1S2, PPT1, MRC2, RUSC2, CYP2E1, DVL1, SFTPD, FAM149A, SEMA3F, GALM, SLC6A9, NBL1, PPP2R5C, NPM1, HNRNPH3, THOC7, ADA, DHCR24, ZCWPW1, GGT7, UCHL3, ATRX, HBEGF, ENDOD1, NAPSA, UBE2L5, PITPNA, UBE2D2, FMO1, HTRA1, CALM1, CTSF, PTPRU, SREBF1, EPS8L2, RASGRP3, MT-ATP6, YIPF3, CLEC14A, PCNP, LLGL2, EXOSC9, CLOCK, TACSTD2, RHBDF2, DR1, MORF4L1, AP5B1, LCN2, ABCC5, TNFRSF1B, CACYBP, PHETA1, PRCP, NGLY1, MAPK6, SRSF10, THY1, SLC34A2, RSRP1, IFIT2, CNN3, CLEC4E, SERPINB9, GLB1, TOM1, SLC38A10, TUFT1, DPT, RFTN2, SNAP29, THSD1, MT-CO3, APOOL, TMEM125, VEGFA, CAPNS1, ZNF385D, FKBP1C, IQSEC1, TMEM94, WDR3, ITGA3, IL11RA, SPNS1, LCP1, SLC27A1, RALA, DNMT3A, SUMO1, TIAM1, LFNG, EIF4EBP2, RPN1, SEC22C, PAIP1, CLDN18, MARVELD1, AOPEP, GPC1, SDC1, PSCA, ANGPTL4, S100A8, ALAS2, NCLN, PHF11, CSPG4, CEBPD, FOSL2, PARP9, GNG10, RPL4, GSTM5, PSMD14, FZD5, SYTL2, TEP1, PXK, SLC4A3, ATG3, SUCO, SKAP2, TASL, CCNG1, NPR1, CLDN3, HACD3, ITGB7, MX2, SNX2, CASP6, MSLN, EXOC5, RARRES1, TP53INP2, AMOTL2, THUMPD3, PARP12, FAM193B, PPP1R16A, PIM3, CDC42, CCDC50, DERL1, CSF1, OSBPL8, MBD6, CBLIF, PODN, HNRNPA3, PSMD10, PSMD12, ENAH, MRPL42, EPB41L2, ALDH1A2, NKX2-1, IFIT3, RAD23B, HMOX1, FYB1, SCD, TCN2, RETREG2, IGF1, SPINT1, NAB1, HLTF, RARS1, KIAA2013, SERP1, TIMP2, SEMA3A, LIX1L, TXN, SERBP1, ITGB4, NRBP2, MT-ND2, GDF15, CREB3, SELPLG, AQP1, TSG101, CLDN5, LBR, ATP13A1, GRAP2, SCARB1, MT-ATP8, CORO1A, ADGRG1, MMP9, CD84, PLA2G4A, STAT1, SAP25, AGT, RETREG3, ABTB1, MFGE8, MAP3K10, FKBP5, PLXNB2, LAP3, MYRF, ZNF703, FAM171A1, EIF3E, MSN, LCP2, LRP10, SEC24D, GBP5, OPTN, TM4SF1, LRCH4, KMT2B, SDC4, RGL1, DTX4, ACTR3, PITPNM3, MEGF6, STAB1, MT-ND3, LUM, KLC3, LSR, TMEM63B, PLEC, BRCC3, SPG7, RFTN1, SCNN1B, BZW1, VAMP3, TMEM109, CETN3, TRIQK, RIN3, WASHC3, AIDA, DHRS3, TRIM46, CRACR2B, SLC22A17, MSR1, ANO1, DAPK3, CXADR, SOCS3, SUN1, PTBP3, MCUB, PRR15, TBL2, CD151, PLXND1, PKHD1L1, NAA80, LAMB3, PLVAP, GYG1, EEF1A1, FDXR, SPTSSA, GPRC5A, GIMAP4, TMEM259, ABCB8, MAST3, PCDHGC5, SFTPB, ATP1B1, USP25, EGLN1, PLEKHB1, OAS1, ANKS1A, PRKCZ, GPAA1, ACVRL1, SPTLC1, BCAM, SNX3, OPLAH, NFE2L2, NDUFAF1, PIEZO1, RPL28, FGG, VIM, SARAF, EDEM2, CCDC190, HDAC7, SCGB3A2, CRISPLD2, FGFR3, OLFML2A, PCDH1, TMEM132A, CCL25, PGBDF, DAG1, SLC27A4, CKLF, TOP1, PLBD2, PAQR7, CLU, DUSP23, NEK6, TCF4, SRRM2, RASGRP2, VPS35, MAP3K6, PSEN2, KANK3, POR, GPT, PIGR, DDX46, EFEMP1, FBXO6, KDF1, GIGYF1, CLTC, IP6K1, NEO1, CCR5, SYTL1, KCND1, ADAM15, NFE2, MIDN, RWDD4, TSPAN1, SKA2, MT-ND4, SMG5, AKAP7, RAN, HYAL2, S100A9, TMEM184A, PEA15, SLC20A1, BSG, PIGS, HHIP, SEMA3G, THBS3, GANAB, MLYCD, RPN2, TINAGL1, ABCA2, PTEN, CERS2, RUFY4, NPTN, LDLR, SQLE, SEC14L3, MT-CO2, ANXA1, FAIM, CNRIP1, TMBIM1, SZT2, DGCR2, SCAMP4, PPP1R37, JPT2, ITGA2B, LAMB2, PROK2, ANKRD37, DOCK8, MT-ND6, HELZ2, MMP15, MT-CO1, ZEB2, CD177, NRN1, RSPO1, NBEAL2, LRRC23, NAMPT, RNF138, SYNCRIP, RARRES2, NUMA1, AGPAT2, CLN6, MBD2, SORL1, RSU1, PCNX3, ANP32E, POMP, BET1, EFNA1, KLF2, DEDD2, FOXO3, RNF123, IGSF8, MAFB, F13A1, CLIC3, LIMK2, MARCKSL1, ROBO4, CA2, SLC4A11, RHBDF1, DDOST, GPM6A, PEAR1, ATP2A1, CYP4B1, ITGAL, IRX1, TCIRG1, PSAP, TMX2, CRABP1, GABARAP, MFAP3L, HNRNPA2B1, NUCB1, PGC, GATM, KNG1, LIMD2, CYCS, PLTP, CYBC1, SYNPO, FBLN2, HMGCS2, TPCN1, AP2B1, SCARF2, RNF145, TPT1, ABCA5, JAG1, IL17RE, WFS1, PROCR, KRTCAP3, CFP, HACL2, CD82, LMO2, GNG2, SERINC2, CCND1, SEC61A1, TECR, ATP6V0A1, PLP2, SLC75A1, IRX3, VWF, SLC22A23, SULF2, COL8A2, DYNLT3, PON3, NCOA4, MT-CYB, P4HTM, CHPF2, MUL1, C1orf116, ZDHHC9, CCDC167, SLC7A8, RAB27B, ARSA, HSPG2, SCNN1G, SH3BGRL, CAMP, SFR1, CLBA1, NEURL2, MYH14, LRRN4, ATG2A, OCIAD2, AQP5, EGFL7, RIPK4, B4GALT1, PDGFA, MEMO1, MEGF8, LIMS2, CIBAR1, VSIG2, ARHGEF16, CHKB, KLHL17, RAB5C, EIF1AY, DEGS1, AP2M1, ABCA7, MCAM, NAGLU, ALDH1A3, TIMP3, AMIGO2, RNF128, TNRC6C, VRK3, NID1, CAPZB, CHMP5, IRF2, SLC25A6, OS9, SHISA4, CLEC1B, PALLD, COL27A1, LRG1, ADAMTSL2, C16orf89, SLC39A13, TSPAN8, TRIP6, MT-ND5, UHMK1, RBM33, VDAC2, YBX1, NREP, ADCY7, FGD4, P4HB, SPPL3, MYO5A, IL17RA, IQGAP2, LAMA5, GALNT18, PTGS1, LMF2, PELI1, JUNB, PNO1, DAB2, CETP, SLC9A8, SNX5, IRF3, TMEM98, PTP4A2, ABHD17A, LYSMD4, ARL2BP, TMEM214, FOXJ1, PHOSPHO1, EPSTI1, ZCCHC17, GAA, SLC26A9, PRKCSH, KCNK3, SLC12A4, FADS3, FURIN, EPHB4, ITPRIP, CDIPT, VPS26A, NOTCH2, ANKRD44, SLC2A1, LGI3, APMAP, ARPP19, BPIFA1, MT-ND4L, TMEM263, VSIR, RAP1B, ZNF219, ERBB2, PDCD6, CASP1, MBP, JUND, ABI1, CTSD, ARHGAP45, PRSS36, ANXA6, CST6, TES, TSSC4, SLC16A3, SNRNP70, ACKR3, S100A6, HERC6, SLAMF8, CCDC148, TMEM208, FGD3, REEP5, SMPD1, SPTLC2, GNAI3, MTMR2, SLC39A8, SCGB3A1, CCN1, PIGT, CREB1, SEMA4G, ANXA5, PCBP2, DQX1, FTH1, MT-ND1, RAB8B, IL18, MOGS, NPC2, SLC4A2, UBA7, RPL27, PIK3AP1, MGST3

Column: mmc5.xls-FILTERED_OLD-INFvsYOUNG-INF_LUN-GSEA_name
Genes (776): IRX1, PNPLA6, S100A6, HSPG2, MT-ATP6, RASGRP3, ANXA1, RETREG3, MEGF8, H3-3A, ORAI2, COL27A1, CHKB, PHF11, ARHGEF18, ITGB4, GGT1, P4HTM, LBR, DNMT3A, ACKR3, SLC27A1, ITPRIP, TSPAN8, CD151, ABCC5, CCND1, PODN, ADA, PRRC2A, GPC1, MEGF6, TRIM46, SARAF, PPP1R37, FOXJ1, MT-CO1, SEMA3B, SLC4A11, IRX3, CRELD1, PKHD1L1, VIM, SCD, SLC38A10, NUMA1, SLC12A4, SLC7A8, C4B, CDIPT, SLC12A7, SDC4, HNRNPA3, MOGS, TOM1, IRF2, ATP6V0A1, F13A1, RSU1, HP, PSMD12, LRP10, IP6K1, EIF3E, KLHL17, PCNP, MILR1, VWA7, PSEN2, LIX1L, CRACR2B, RUFY4, SYTL1, SLC26A9, PSAP, TMEM259, PARP9, ABCA2, IL17RA, RSRP1, SMG5, CFP, PLA2G4A, RIPK4, KDF1, ENDOD1, DAG1, RASSF7, CLOCK, ATP1B1, EEF1A1, S100A9, ITGAL, NCLN, RPN2, AEBP1, AMOTL2, DDX46, CLEC1B, MT-ND4, PHOSPHO1, NBEAL2, TES, CLEC4E, CST6, SPTSSA, CD84, ADGRG1, ALDH2, NFE2L2, SNX24, RGL1, AGPAT2, ARL2BP, KRTCAP3, PSMA2, F11R, LRG1, SPINT2, ZDHHC9, CCDC190, ZCCHC17, TMEM184A, DEDD2, NIPSNAP3A, SOCS3, PLXNB2, ANO1, CLTC, KANK3, MBD6, SREBF1, VAMP3, TMEM109, PRCP, JUND, ELANE, RPS27L, NOTCH2, LRRN4, JAG1, LMO2, C1QTNF3, MGST3, TMEM125, VWF, LMF2, GYG1, SEC22C, LCN2, CD82, RPN1, UBA7, TCF4, GABBR1, MT-ND2, RARRES2, ZCWPW1, MSLN, MCAM, FMO1, CACYBP, EXOC5, BSG, DPT, ARSA, VPS26A, KLC3, LENG8, TRAPPC6B, GBP3, UCHL3, AIDA, NBL1, PCBP2, CLDN18, RETREG2, SLC20A1, NDUFAF1, SEC14L4, IRF3, H2AJ, PEAR1, RAB27B, TMEM86B, IQSEC1, STAT1, THSD1, GNG2, GDF15, JUNB, RNF145, SYNCRIP, GPT, ATP13A1, JPT2, ADCY7, LIMS2, SHISA4, LCP1, GSTM5, CCNG1, PROK2, TMEM263, PPT1, SP100, CREB1, CASP6, HACD3, PARP12, TEP1, GRAP2, CORO1A, THY1, SKIC2, IGSF8, DDR1, DDOST, SLC33A1, RWDD4, OSBPL8, NAPSA, LRCH4, OS9, CCDC50, SEMA3A, ITGA3, CEBPD, CSPG4, ANXA6, CLIC3, RARS1, LGI3, SYTL2, EDEM2, TAP2, ACTR3, LGALS9, PROCR, TIMP2, SFTPD, SPG7, UHMK1, PXK, LIMD2, TMC4, CETP, SULF2, HLTF, KLF2, CKLF, FOSL2, MORF4L1, MT-ND4L, ABCB8, WASHC3, DERL1, CCN1, SCARB1, NAMPT, IFIT2, VARS1, SIDT2, CA2, ABTB1, ERBB2, SFTPB, SLC9A8, CXADR, AGER, MT-CYB, SLC4A2, CCL25, SERINC2, SEMA4G, MRC2, CHPF2, RBM33, EPB41L2, CAPZA1, TOP1, IGF1, SLC39A8, DTX4, MISP3, LTB, MX2, PPP1R16A, TPT1, SLAMF8, CSF1, CALM1, MFAP3L, ADAMTSL2, SFTPA1, THBS3, NCOA4, DOCK8, FURIN, CD177, RNF128, VSIG2, SLC39A4, HMOX1, MT-ATP8, HNRNPA1, SPTLC1, PFN1, GANAB, HNRNPA2B1, TMBIM1, KRT19, BPIFA1, PON3, CRISPLD2, NUCB1, ANXA5, OPLAH, DGAT1, WFS1, MIDN, PAIP1, SPNS1, GPRC5A, PLBD2, BRCC3, MAP3K6, PDGFA, MT-CO3, SEC14L3, UBE2D2, EFNA1, GIMAP4, SNX2, POLG, GABARAP, SLC2A1, HHIP, SEMA3F, SDC1, ALDH1A2, MSN, KCND1, LAMA5, FGG, HNRNPH3, CCN2, SCAMP4, PIK3AP1, FCRLA, PTEN, RPL27, GALM, CCDC148, TM4SF1, HMGCS2, SRRM2, ALDH1A3, CYP2E1, SKA2, RPL4, KIAA2013, EPS8L2, SUN1, CLEC14A, SLC44A2, TAP1, PPP2R5C, RSPO1, ACE, CLBA1, PCDHGC5, PGC, DAPK3, DDX60, NECTIN2, CFD, VDAC2, GNG10, SLC39A13, CNN3, SERBP1, ABHD16A, SRSF10, NGLY1, CCR5, DYNLT3, CETN3, SFTPC, ZEB2, MT-ND5, OAS1, CLK4, PHETA1, FOXO3, ENTPD3, FAM171A1, FDXR, CAPNS1, TMEM63B, LLGL2, PAQR7, TRIP6, REEP5, MBOAT7, RPL28, SZT2, SLC34A2, UPK1B, MYO5A, TINAGL1, ANKS1A, FGFR3, CERS2, ITGB7, IL17RE, SMPD1, DUSP23, EGLN1, TTLL3, PLXND1, AGAP3, FADS3, PSMD14, PCDH1, NLGN2, SELPLG, CLU, VPS35, SLC27A4, PITPNA, PIGR, EIF1AY, SNX5, TSC22D2, PALLD, TCIRG1, SNX3, DNAJB6, TACSTD2, MMP9, KNG1, NPTN, MTMR2, PLTP, ICAM1, NFE2, RAB5C, MLYCD, RNF31, SEC61A1, CAPZB, GGT7, SORL1, RUSC2, PSMD10, MARCKSL1, MT-CO2, GNAI3, SLC2A3, TSSC4, ADAM15, CYCS, GALNT18, CIBAR1, STAB1, PNO1, SERPINB9, POR, SLC25A6, ATG3, CLDN5, TMEM132A, SNAP29, APMAP, SLC39A7, FKBP5, MMP15, VEGFA, NDE1, SPINT1, PIGS, IQGAP2, UBE2L5, HYOU1, RING1, MS4A4A, PIEZO1, AQP5, SLC16A3, ESYT1, DGCR2, ANKRD44, CLN6, CCDC167, LFNG, TP53INP2, SCARF2, EPSTI1, NEDD4, IL18, WTIP, MEMO1, CBLIF, TPCN1, PRSS36, TMEM98, RAN, EGFL7, EXOSC9, TXN, CLDN3, MAPK6, HTRA1, SPPL3, AP5B1, NID1, SCGB3A2, GAS6, TIMP3, TNXB, TBL2, TCN2, ABHD17A, DIAPH3, AGT, GBP2, RNF123, NMI, BZW1, NPR1, DR1, NEK6, PRKCSH, PTGS1, CREB3, SUCO, ARHGAP45, EPHB4, CHMP5, CTSF, PADI4, NKX2-1, MYH14, FKBP1C, MFGE8, TSG101, CAMP, SEC24D, ABCA5, RASGRP2, NEURL2, LIME1, SLC75A1, HERC6, TNFRSF1B, RHBDF2, TNRC6C, SQLE, THOC7, ARPP19, KMT2B, MRPL42, PLEKHB1, GPM6A, LIMK2, RACK1, PTPRU, SFR1, EIF4EBP2, ANGPTL4, RFTN2, HEXA, NDST2, SEMA7A, DVL1, NAGLU, TIAM1, CRABP1, AQP1, ZNF219, LRRC23, GLB1, TRIQK, YWHAE, CYP4B1, ANKRD37, PLP2, LAMB3, ZNF703, DEGS1, FGD3, LDLR, SCNN1B, APOOL, AKAP7, TMEM208, SYNPO, CLDN7, MAFB, CNRIP1, ANP32E, METTL9, ABCA7, AMIGO2, AP1S2, PRR15, PITPNM3, SNRNP70, JAK1, AP3S1, USP25, CLEC4A, SERP1, HACL2, HYAL2, DAB2, DCHS1, IFI44, P4HB, ARHGEF16, SCNN1G, PRKCZ, OCIAD2, SLC22A23, TMEM94, SKAP2, FAIM, MCUB, FYB1, FZD5, PCNX3, LUM, GBP5, GATM, UPK3B, RASA4, RALA, FAM193B, SH3BGRL, POMP, PLVAP, NAB1, PGLYRP1, BET1, RAB1A, MBD2, IL11RA, AOPEP, IFIT3, REG1B, RAP1B, B4GALT1, COL8A2, TUBA1A, MSR1, YIPF3, FAM149A, FGD4, EFEMP1, COL1A1, MT-ND1, RASGEF1A, SLC16A11, ENAH, AP2B1, NEO1, SAP25, PSMD1, ACVRL1, RAB8B, PTBP3, SLC6A9, FHL1, ALAS2, SPTLC2, PSCA, CES1, RARRES1, PKP2, GPAA1, PLBD1, TSPAN1, NAA80, MARVELD1, S100A8, MUL1, DQX1, ATP2A1, CXCR2, NPC2, LAP3, SLC4A3, WDR3, GAA, RHBDF1, NREP, SLC22A17, FBLN2, PEA15, PHF1, PIM3, DHCR24, ACTR2, PELI1, SUMO1, LSM14A, NRBP2, CD163, KCNK3, MT-ND3, TMX2, NPM1, ALDH16A1, TPD52L2, SCGB3A1, PTP4A2, PPP1R2, LTF, LYSMD4, MFSD12, CYBC1, MYRF, BCAM, MAP3K10, RAD23B, TECR, FBXO6, ITGA2B, PDCD6, NRN1, LAMB2, MBP, VSIR, RIN3, MUC1, ATRX, ATG2A, RNF138, HELZ2, LCP2, CDC42, ZNF385D, YBX1, ADGRE5, LSR, CTSD, HBEGF, GIGYF1, CASP1, PTGIS, TMEM214, PFDN4, PIGT, FTH1, MAST3, SGK3, DHRS3, PLEC, VASN, OPTN, VRK3, HDAC7, DKK3, ROBO4, RXRB, OLFML2A, GNAS, TUFT1, AP2M1, RFTN1, SEMA3G, THUMPD3, ABI1, LACC1, MT-ND6
